Paper: PMC7469783
Source: Rummagene, which extracts columns of genes from supplementary tables. Genes are given as human symbols even where the study used another organism, and not in the table's order.

Column: CAS-111-3222-s002.docx-2-Gene_name
Caption: by Ethics Committee of the Ninth People's Hospital. Demographic characteristics are listed in Table **S1**  Tables S1–S3  Click here for additional data file
Genes (5): CCN2, AREG, YAP1, AXL, GAPDH
